Source: Rummagene, which extracts columns of genes from supplementary tables. Genes are given as human symbols even where the study used another organism, and not in the table's order.

Genes (28): ATM ATR BCL2 BLM BRCA1 BRCA2 CAV1 CDKN1A CDKN1B CDKN2B CHEK1 CHEK2 EGR1 ERCC1 FANCD2 FANCG FLI1 GADD45A HIF1A MGMT MLH1 MSH6 PTCH1 RAD51 TP53BP2 TP53I11 XRCC5 XRCC6
Column: oncotarget-07-56826.nxml--Gene
Caption: To identify potential mediators of sensitivity or resistance to IGF-**1**  List of genes identified in siRNA screen that are associated with DNA damage response and confer sensitivity to BMS-754807ATMATRBCL2BLMBRCA1BRCA2CAV1CDKN1ACDKN1BCDKN2BCHEK1CHEK2EGR1ERCC1FANCD2FANCGFLI1GADD45AHIF1AMGMTMLH1MSH6PTCH1RAD51TP53BP2TP53I11XRCC5XRCC6

Paper: PMC5302955
